Gene lists read by software from the paper's tables and supplementary files (Rummagene). Names were converted to human gene symbols, whatever the organism studied; row order is not kept.

Genes (18): SLC27A2, HAVCR1, LPL, TIGIT, CD274, TNFRSF9, CACNA1B, PVALB, PDCD1, TNFRSF18, CD27, SDC1, CXCL12, VCAM1, FCGR3A, NKX2-5, LAG3, CTLA4
Column: mmc8.docx-0-Supplementary_Table_2_The_primers_used_for_qRT_PCR_analysis

Paper: PMC11053221
